Gene lists read by software from the paper's tables and supplementary files (Rummagene). Names were converted to human gene symbols, whatever the organism studied; row order is not kept.

Genes (18): ANKRD46 BRD2 BTD CASZ1 CCDC57 CDIP1 CYP2F1 EPB41L1 FBXW12 GREB1 KIF25 MEGF11 NPLOC4 PLEKHA6 SLC13A5 SMCO1 TMCC2 UVSSA
Column: v1.xml-Table_2-Genes_within_20kb

Paper: PMC5007182
